Source: Rummagene, which extracts columns of genes from supplementary tables. Genes are given as human symbols even where the study used another organism, and not in the table's order.

Genes (608): RIMS1, CFHR5, MOGAT1, IMPACT, ENO1, WWTR1, CALHM6, OLFM3, MAP3K10, PDGFD, PARM1, SRD5A3, FIG4, TDRD5, IGFBP7, ATP1A4, MCM9, CDK1, NCAM2, ADGRB3, FAM163A, CDH9, BBS9, AKAP12, SEZ6L, POLI, BRINP1, ADK, GINS3, TFAP2B, LHFPL3, IGF2BP2, PLEKHD1, FBXW7, RMND5A, PCSK2, CCDC38, FAF1, THRSP, HOOK3, SUMF1, NOVA1, FBXL4, PCDH7, SLC26A7, MESD, PIPOX, UBD, VEPH1, NELL1, FAM135B, TMEM126B, DMP1, PGRMC2, MYRFL, BMS1, MEGF11, STXBP6, PDZRN4, CACNA2D3, PIGV, IFT22, ZFYVE1, PEAK1, SNX29, PCDH15, ST6GALNAC1, SULF2, SETD5, TCF7, CXCR4, CYP7B1, DEK, TRIB1, SIL1, STAG1, KLF12, ABCC9, CCDC34, MICAL3, CARMIL1, NLGN1, CDH10, SIPA1L2, FRMD8, CRIM1, NEGR1, BMI1, CDK19, SLC4A3, MAP4K4, ANKRD7, ACTB, TMEM154, LRRK2, RPL4, USP22, DOK5, ARHGAP24, BCAR3, SQOR, PGBD1, RAD51C, DMXL1, TNIK, TNFSF13B, NTN4, PIK3R1, MYL10, KCNAB1, SACM1L, HMG20A, RASA1, ITGAE, FAT3, ATXN7L1, PRDX6, FOXF1, WDR11, PRIM2, COMMD3, ZBTB20, PADI2, CDK8, XKR6, TMC2, FOXP1, EP300, SKOR2, PKHD1, KAZN, CDH2, LSAMP, SPP2, NXPH1, NEDD1, MACC1, SAMD3, LYAR, PTPRM, ADRA1B, SAE1, MSX1, SH2D4B, LRRN1, PRUNE2, WDR7, PPP2R2D, SPAG17, CNTN4, BCL6, BCAS3, ZNF621, GPR20, AGBL1, SEC61G, SERTAD4, TERF2IP, RBM47, PCCA, CRYGN, LRRIQ1, ABCA4, RND3, CAND1, HAUS5, ME2, PANX3, RSPH4A, IRX1, LRRC4C, ZDHHC18, METTL24, RHOBTB1, FSIP2, ECRG4, FBXO33, ABCA12, GGH, RSU1, FASTKD5, VRK2, SALL1, MLIP, NDUFV3, LRATD1, EIF2B5, ZNF653, TMEM168, TAGLN3, CEP350, CD180, QKI, MLPH, NPAS2, CACNA1E, PTGFRN, EIF2AK3, ZNHIT1, SLC29A2, VDAC1, CHRM2, NCSTN, PHF7, FTO, GALNT1, COL26A1, SEL1L, PTPRG, MN1, CARF, PMEPA1, DPF3, ZCCHC3, PRKCE, SUMO1, TTC17, MED27, ANO6, CNTNAP4, COL5A2, MAD1L1, TTLL7, EPC1, KCNIP4, SLAIN2, TDRD15, HUNK, SEZ6, LY86, CRTAM, YTHDF2, EBF1, SOCS1, SSTR2, DGKI, API5, IL16, RWDD4, SORCS3, VASH1, ALCAM, ARMH3, TNPO1, TSLIG3A, APBA2, CAPN9, FREM1, COG5, UBR3, FN1, C2CD5, HSPB1, KLF9, DLC1, ENPP6, FBXL13, ZFP64, BUB3, APPBP2, RGS7, ADAMTS13, UCHL1, WLS, STK40, DIAPH1, ECSIT, PCLO, TINAGL1, SULF1, GXYLT2, E2F8, NAA35, TMEM100, ST6GALNAC3, DIPK2A, SLC39A11, KDR, HPSE2, WASHC5, HAND2, NUP35, PPARD, CCSER2, CDH8, FICD, CDH13, LIN52, TCERG1L, TBL1XR1, MITF, PDE5A, RPS15A, POU3F3, FIGN, ADCYAP1R1, DLK1, PEA15, POLD3, BPNT2, CDH19, EPHA4, CDK5RAP2, ANGPTL5, MRPL52, ATP1A1, SOX9, DKK2, RTL6, FSTL5, RUNX1T1, COPS5, LRBA, STOX2, NDFIP2, IKZF3, CYP1B1, TMCC3, GRAPL, GAPDH, APOA1, AKT2, COL1A2, RELN, CD58, ADGRF1, NAALADL2, STMND1, KCNV1, ZWINT, PAX7, RRM1, IARS1, XYLT1, CAMKMT, GSS, PHF10, CLDN12, ITPR2, FOXJ1, GRM3, PTN, TBC1D8, BOD1L1, ITIH5, PDZRN3, TMTC3, H2BC11, GATB, USP25, ZHX2, ATE1, NRG1, SLC44A5, HIP1, FLRT3, VCAM1, SEMA3C, FBXL7, FHL5, SCML4, MTSS1, CFAP161, ANPEP, C1orf198, SEC16B, FDFT1, SYPL1, CDHR3, CPED1, SDC3, MAFB, SLC10A4, LIMD1, FAM20C, ROBO2, SPCS1, YWHAQ, IL20RB, NMU, KIRREL3, NSUN7, XPO4, C8orf48, TMEM131, MCTP2, SNTB1, SYT14, ADGRG6, ARF6, LYPD5, RBM24, JMJD6, ENTREP2, GULP1, DLG1, GALNTL6, LIPK, ST8SIA1, TSPAN5, HPCAL1, SLC2A12, GALR2, ATP6V0E2, SORCS2, CFAP298, DAPK3, RNF125, TSHZ2, CPA6, PEX2, TYR, PTPRA, ZIC4, ASCC3, LRP1B, NCKAP5, ZNF532, ROS1, ATRNL1, PSMF1, CBR4, CAPZB, SIRPD, PKDCC, BLTP1, GUCY1A1, EXOC5, CDC42BPA, KANK1, ELAPOR2, SLC12A8, EREG, ACSL1, GAB2, FAT1, FLT3, DDAH1, ATCAY, CNTN1, DSC3, OXSR1, VIT, LMAN1L, TMEM182, PLEKHA5, ETAA1, RPS6KC1, STMN1, KLF7, PAQR9, GNG12, TXNL1, LHFPL4, ARHGAP18, GPR6, TAF1B, CRYBG2, NPR3, TASP1, CARD11, ZBBX, SETBP1, ROBO1, TSPAN12, NLK, PSD3, ESRRG, THRAP3, SLC4A7, VIPR2, MYLK4, SLITRK1, TMEM117, COL6A3, ZNF32, AHCTF1, ZNF804A, POLN, TTC28, PCTP, EFCAB13, ZNF620, SPPL3, ACP5, USP43, CCDC138, CBLB, CDH12, NCK2, GABRA2, TSPYL1, MS4A14, OBI1, SDK1, TRPC6, FHIT, RAPGEF4, IQCB1, OCA2, ABHD3, METTL5, BCHE, ZNF283, CMPK2, PTBP2, METTL21A, AFM, KCNMB2, CDK14, STK24, CHD6, EDN1, KPNA5, HORMAD2, LIPF, WWC2, MUC17, OR2B6, NMT1, RORA, RBM46, NDUFA8, UGT2A3, TARS1, NXPH2, H3-3B, ST8SIA2, L3MBTL3, OXSM, IGSF10, PKIA, CLDN18, CSTF2T, NTRK2, DPY19L1, TLCD1, DPY19L2, OLIG2, VTCN1, ACHE, DYNC2H1, PLK2, OR10J5, EPHB1, FARP1, ITGA11, ADAM29, CEP295, SMAD2, RTTN, OTOS, H2BC3, RSPH14, NELL2, MGAT5, RERGL, CHD2, EOMES, RNF167, GIT2, ZSCAN23, CSMD1, IQCH, ADGB, COL11A1, GLRA3, CLIC4, TRMT1L, RBMS3, DLG2, PTER, CA10, FOLH1, RETREG1, SPOCK3, WAPL, PPP1R12A, DCC, MAN1A1, ADAM32, ZNF566, FOXB1, PHF3, TBX20, ZC3H15, DHX35, EMCN, KL, BNIP2, ABLIM1, SOX1, HIVEP2, PITX2, CDK17, ATP10B, PEBP4, PRKCSH, REV3L, ADCK1, HCRTR2, MIS18A, C5orf15, GABRA5, EPN2, TCF4, MCCC1, GRIK2
Column: jast-62-6-765-suppl1.xlsx-Table_S1-Unnamed_7
Caption: Supplementary Tables

Paper: PMC7721568
